Paper: PMC11834934
Gene lists read by software from the paper's tables and supplementary files (Rummagene). Names were converted to human gene symbols, whatever the organism studied; row order is not kept.

Column: IJO-73-31.nxml-Table_2-Target_Gene
Genes (5): CHM GUCY2D MT-ND4 RPGR RS1
